Paper: PMC3903654
Source: Rummagene, which extracts columns of genes from supplementary tables. Genes are given as human symbols even where the study used another organism, and not in the table's order.

Column: v1.xml-Table_2-Unnamed_5; v1.xml-Table_3-Unnamed_1
Genes (7): KRT27 KRT39 KRT5 KRT7 KRT72 KRT73 KRT79
